Paper: PMC10616150
Gene lists read by software from the paper's tables and supplementary files (Rummagene). Names were converted to human gene symbols, whatever the organism studied; row order is not kept.

Column: main.nxml--Test_function
Caption: and maximum iteration for all comparing algorithms are set at 40 and 200, respectively. **Table 4**  Performance validation of the algorithms applied to the “CEC-BC-2017 test suite”F1SDF2F3F4F5F6F7F8F9F10
Genes (8): F10 F9 F2 F8 F3 ATP5PF F5 F7
